Paper: PMC5915448
Gene lists read by software from the paper's tables and supplementary files (Rummagene). Names were converted to human gene symbols, whatever the organism studied; row order is not kept.

Column: 41424_2018_17_MOESM8_ESM.docx-0-Molecule
Caption: Spain for 2 h at room temperature, samples were incubated with the primary antibodies anti-TLR**1**  Supplementary Table E1(DOCX 12 kb)
Genes (6): TLR9, TLR4, TLR1, TLR3, TLR6, TLR2

Column: 41424_2018_17_MOESM6_ESM.docx-0-Gene_symbol
Caption: and its assay ID number is available at Applied Biosystems (Madrid, Spain) (Supplementary Table **2**)  Supplementary Table E2(DOCX 16 kb)
Genes (24): GAPDH, TLR9, B2M, KLRK1, TLR2, TLR3, MUC2, ACTB, GZMB, IL15, GZMA, GUSB, MUC1, IL6, PGK1, MUC4, PRF1, MUC5B, TLR1, TLR6, MICA, IL10, TLR4, MICB
